Paper: PMC10696691
Source: Rummagene, which extracts columns of genes from supplementary tables. Genes are given as human symbols even where the study used another organism, and not in the table's order.

Column: 40001_2023_1506_MOESM1_ESM.xlsx-Table_S1_DEGs-GeneSymbol
Caption: Furthermore, genome-wide gene co-expression analysis of all samples in GSE65682 partitioned 6492 genes into 2**1**  Additional file 1. Differential gene list and the assignment of variable genes to gene-coexpression modules for sepsis samples with high Eosinophil/B.cell.memory ratio vs. low Eosinophil/B.cell.memory ratio based on dataset GSE65682
Genes (767): ABCA1, ABCF1, ABCG1, ABHD13, ABHD14B, ABLIM1, ACAD8, ACAP1, ACER3, ACP3, ACP5, ACP6, ACSL3, ACSL4, ACSS1, ACTA2, ADA, ADAM19, ADAM9, ADGRE1, AFF4, AGFG1, AGGF1, AGL, AGO4, AGPAT3, AGRN, AGTPBP1, AIM2, AIP, AKR7A2, ALDH4A1, AMPD3, ANAPC15, ANKRD22, ANKRD6, ANKS1A, APBA3, APOBEC3C, APOBEC3F, APOL1, APOL3, APOL6, AQP3, ARFGEF1, ARG1, ARHGAP24, ARID2, ARID5A, ARRB1, ARRDC2, ASB1, ASCL2, ASPH, ASPHD2, ATAD2B, ATF6, ATL3, ATP11A, ATP11B, ATP13A3, ATP2C2, ATP5MC1, ATP6V1C1, ATP9A, ATRIP, ATXN1, AZI2, AZIN1, B3GNT2, B3GNT5, B4GALT4, BAK1, BATF2, BBC3, BCL2A1, BCL3, BCL9L, BMX, BNIP2, BST2, BTN2A2, BTN3A1, BTN3A2, BTN3A3, C2orf69, CA4, CABIN1, CALHM6, CAPN3, CARD6, CBFA2T3, CBR1, CCDC107, CCDC126, CCDC146, CCDC47, CCND2, CCNH, CCNL1, CCPG1, CD163, CD177, CD300LB, CD3D, CD3E, CD3G, CD52, CD58, CD59, CD74, CD86, CDADC1, CDC123, CDC25B, CDC50A, CDC73, CEACAM1, CEBPZ, CEP41, CEP63, CFAP298, CGAS, CHCHD7, CHD7, CHKA, CHM, CHMP2B, CHST11, CHST2, CHST7, CHSY1, CHUK, CIRBP, CLDN15, CLEC4D, CLEC5A, CLINT1, CLSTN1, CMTM4, CMTR1, COL17A1, COQ2, COQ3, CORO1B, CPD, CPEB4, CPNE5, CREB3L2, CREM, CRIP1, CRISP3, CRLS1, CSGALNACT1, CSGALNACT2, CTDP1, CTNNA1, CTR9, CUTC, CYB561, CYB561A3, CYP27A1, CYREN, CYSLTR1, DACH1, DCP1B, DDAH2, DDX42, DEXI, DGCR6L, DGLUCY, DHCR7, DHRS4, DHRS4L2, DHRS9, DHX58, DLD, DNASE2, DNPEP, DNTTIP2, DPEP2, DPY19L3, DRC8, DSE, DTX3L, DUT, DYM, DYRK4, ECHDC3, ECI2, EEF2K, EEIG2, EEPD1, EIF2D, ELMO2, EMC2, EML4, ENPP4, ENTPD7, ENY2, EPAS1, EPG5, EPHB1, EPSTI1, ERI1, ERLIN1, ERO1A, ESYT1, ETS2, EVA1B, EVL, EXOC6, EXOC8, EXOSC4, FAHD2A, FAM110B, FAM111A, FAM114A2, FAM177A1, FAM20C, FAM217B, FAM228B, FAM53B, FANCA, FAR1, FBXO3, FBXO30, FBXO34, FBXW11, FBXW2, FCAR, FCGR2B, FCRL1, FEM1C, FGD4, FGL2, FKBP9, FLT3LG, FLVCR2, FMN1, FRMD3, FRMD4B, FUT7, G0S2, GADD45A, GALC, GALK2, GALM, GALNT1, GALNT2, GBE1, GBP1, GBP2, GBP3, GBP4, GBP5, GCLM, GCN1, GCNT1, GFOD2, GIMAP5, GIMAP7, GJB6, GK, GK5, GMFB, GNE, GOLGA1, GOLPH3L, GPAT4, GPATCH1, GPBAR1, GPR132, GPR141, GPR160, GPR18, GPR84, GRPEL1, GSDMB, GSE1, GSKIP, GTF2H2, GTPBP1, GTPBP8, GYS1, H6PD, HABP4, HAT1, HDAC5, HENMT1, HERC5, HERC6, HEXD, HGF, HIGD1A, HIP1, HIPK2, HK2, HLA-DMA, HLA-DMB, HLA-DPA1, HLX, HMGA1, HMGB2, HP, HPGD, HPRT1, HS3ST3B1, HSDL2, HSH2D, HVCN1, IDI1, IFI44, IFI44L, IFI6, IFIH1, IFIT1, IFIT2, IFIT3, IFIT5, IFITM3, IFNAR1, IL18R1, IL18RAP, IL1R1, IL1R2, IL1RAP, IL32, INPP1, INSIG2, IRF3, IRF7, ISG15, ISG20, ITFG2, ITGB7, ITM2A, ITPKB, ITPKC, JARID2, JMJD6, JUNB, KATNBL1, KBTBD6, KBTBD7, KCNE1, KCNMA1, KCTD9, KIF1B, KIF3C, KL, KLF9, KLHDC8B, KLHL15, KLHL2, KYAT3, L3MBTL2, LARP4B, LARS1, LAT, LAX1, LCK, LDAF1, LFNG, LGALS2, LGALS8, LGALS9, LIG4, LIMD2, LIME1, LIN54, LIN7A, LIPN, LMBR1, LPXN, LRRC57, LRRN1, LTB4R, LY6E, LYSMD2, MAML2, MAN2A1, MAP2K6, MAP3K14, MAP3K8, MAP4K1, MAPK6, MARCHF5, MCM7, MCTP2, MEF2A, MERTK, METRNL, MFAP3, MFNG, MFSD11, MIB2, MICB, MID1IP1, MIDEAS, MINDY3, MKNK1, MLLT1, MMP8, MON1B, MORC2, MOV10, MPZL1, MPZL3, MRE11, MRNIP, MRPL24, MRPS6, MS4A4A, MSL3, MSRA, MT1F, MT2A, MTHFD1, MTMR1, MTRR, MX1, MYLIP, NABP1, NCBP3, NDE1, NDST2, NDUFAF7, NECAB1, NEDD4, NEIL1, NEK6, NFATC2, NFKBIE, NIPAL3, NKAPL, NLK, NLRC4, NLRP3, NME8, NOD1, NPDC1, NPTN, NRAS, NSD3, NSRP1, NSUN7, NUB1, NUDT19, NUP43, OAS1, OAS2, OAS3, OASL, OAT, OCIAD2, OCRL, OGG1, OPLAH, ORMDL3, OSM, OTULINL, P2RX7, P2RY8, PAQR8, PARL, PARP10, PARP12, PARP14, PATL2, PCED1A, PCGF3, PDE3B, PDE4D, PDE4DIP, PDGFC, PDSS1, PEAK1, PECR, PEX2, PFKFB2, PFKFB3, PGLYRP1, PGM1, PGM2L1, PHACTR2, PHF13, PHF8, PHPT1, PHTF1, PI3, PIK3CB, PILRA, PIP4K2B, PLAAT4, PLB1, PLD1, PLEKHO1, PLG, PLGLB1, PLIN5, PLK3, PMAIP1, PMVK, PNKD, POLB, POP5, POR, POT1, POU2F2, PPA2, PPARG, PPIP5K2, PPP1CB, PPP1R9B, PPP4R2, PPP6R3, PPTC7, PRIM1, PRKAA1, PRMT7, PROSER1, PRPF18, PRRG4, PSMD12, PSME2, PSPC1, PSTPIP2, PTBP2, PTP4A3, PTPN22, PTPN4, PTRH2, QTMAN, RAB1A, RAB20, RAB28, RAB3D, RABGEF1, RANBP2, RAP2C, RASA2, RASSF1, RB1, RBKS, RBM3, RCHY1, REM2, RETN, REV3L, RFC2, RFX5, RGL1, RGL4, RHBDD2, RHOC, RHOU, RIC8B, RIGI, RIPOR1, RIT1, RNASEH2B, RNF141, RNF146, ROCK1, RP2, RPL41, RPP25L, RPS6KA2, RPS6KA5, RRAS, RSAD2, RSBN1, RSBN1L, RSPH10B, RTP4, RUFY3, S1PR1, SBNO2, SCAI, SCFD1, SCO2, SCRN1, SCYL2, SDHAF3, SEC22C, SEC23A, SEC24A, SEC63, SEPTIN1, SEPTIN6, SERPING1, SESN2, SFXN1, SGMS2, SGTB, SH2D3C, SH3PXD2B, SHFL, SIGLEC9, SIGMAR1, SIPA1L2, SIRPG, SIRT5, SIT1, SKAP1, SLAMF7, SLC22A1, SLC22A15, SLC25A24, SLC25A28, SLC25A40, SLC36A4, SLC37A3, SLC49A4, SLC51A, SLC71A1, SLC71A2, SLC9A6, SLC9D1, SLCO4C1, SLK, SMAD3, SMARCD3, SMPDL3A, SNAPC4, SNRPN, SNTB2, SNX12, SNX14, SNX18, SOCS3, SORD, SORT1, SOWAHD, SP140, SPACDR, SPECC1L, SPINT2, SPRED2, SPTLC2, SRP54, SRSF2, SSBP3, ST3GAL4, ST3GAL5, ST6GALNAC3, STAM, STAT2, STEAP3, STK16, STK3, STOM, STXBP5, SULT1B1, SUMF1, SYN2, SYNJ1, SYTL3, TAP2, TAPBPL, TASL, TBC1D15, TBC1D7, TBC1D8, TCAIM, TCTN1, TDG, TDRD9, TECR, TENT2, TENT5A, TET2, TFF3, TFG, TGFBR1, TGIF2, THADA, THBS1, TIGD3, TIMM10, TIPARP, TLE1, TLR10, TLR4, TM2D1, TMC8, TMED5, TMED8, TMEM120A, TMEM140, TMEM185B, TMEM222, TMEM229B, TMEM245, TMEM260, TMEM268, TMEM41B, TMEM70, TMLHE, TNFAIP2, TNFRSF10D, TNFRSF25, TNFRSF9, TNIK, TNK2, TOR4A, TP53I11, TP53I3, TPK1, TRAF3, TRANK1, TRAPPC6B, TRIB1, TRIM21, TRIM28, TRIM56, TRMT13, TRMT6, TRNAU1AP, TRPS1, TRPT1, TUFT1, TWF1, TYW5, UBA6, UBA7, UBASH3A, UBE2L6, UBL3, UEVLD, UGCG, UQCC2, USP38, USP6, VAMP5, VNN1, VPS54, VWA8, WAPL, WARS1, WBP4, WDFY1, WDFY3, WDR37, WDR41, WIPI1, XAF1, YTHDC2, ZBP1, ZCCHC2, ZDHHC19, ZDHHC3, ZEB2, ZFP36L2, ZFYVE16, ZMYM2, ZMYM5, ZNF189, ZNF282, ZNF318, ZNF354A, ZNF438, ZNF445, ZNF468, ZNF776, ZNF784
